Gene lists read by software from the paper's tables and supplementary files (Rummagene). Names were converted to human gene symbols, whatever the organism studied; row order is not kept.

Genes (783): ICOSLG RALA TBC1D15 RASSF5 ATP13A3 TIPARP ALG2 TULP3 GAB2 TTC29 GPR137B ITGA1 NFXL1 RALGAPA1 PCDH9 TXNRD1 LTO1 PRR9 HECW1 AEN UBE2W MMP10 PAWR NR3C2 NXF1 BANP CMKLR2 SERAC1 ARL5B ADAMTS5 KLHL11 DNAJB2 ERICH2 TRIM25 ZNF473 PPIL6 PTP4A1 CADM1 ZXDA KHDRBS3 PSAP TMEM232 BEST1 FAM171B FGF17 RSRC2 DNAJC6 PLCG2 UBC GORASP2 UBAP1 ASAH2 H4C15 MMP1 SEPHS2 CSNK2A2 MED12L EIF1 FLYWCH1 NIBAN1 APBA3 ANKRD42 PPP1R15A ARSG SLC12A6 CGRRF1 SLC33A1 FICD ISY1-RAB43 NAMPT BCL2A1 IER3 ASB1 ANKFN1 SERPINA9 TRIT1 PLPP5 ETS2 FBXO28 BPIFC CNIH1 FOXO3B OLIG2 RPS6KA5 ATXN1 SLC45A4 NRG1 TCP11L2 KLF5 LARP1B ARMCX3 LONRF2 CTH KANSL1L SNX9 RBM7 RNF19B LRIF1 MSX1 WDR25 DNHD1 NFKB2 FAT1 ZFAND5 ZSWIM4 PI3 NR1D1 HBEGF UAP1 LIMS1 CAB39L NIPAL1 ELOVL7 GOLGB1 LRP1B DTX4 CHIC2 FSBP SLAIN1 SLC7A7 SERP1 PIGA NTNG2 IFRD1 ZNF3 CDK13 TUBE1 ZNF474 COQ10B SLC16A6 PDRG1 RNMT ARFGAP3 HILPDA ZNF800 XIRP1 AIFM2 SESN2 TOM1L1 TDRD9 INSR DCHS2 CCDC59 ZNF484 POLR3C RLIG1 TREM1 SEC24A NFE2L2 RCAN1 ITGBL1 WHRN MIMS1 INSIG1 MXI1 NPIPA2 TDP2 CAMK1D TNFRSF10B RGS16 DYM RFTN2 BEX2 KRABD4 EPB41L5 DNAJB9 TBX3 TXLNG GOLGA6L9 SQSTM1 FGF14 TIFA SLC41A2 UCHL1 ZBTB43 POR KLHL29 HSPA9 SAT1 TSC22D1 TMEM71 RNF11 TMOD1 DUSP5 ZNF644 LOC107983987 MORN3 HES7 HCAR3 ARID5A NIPAL4 HAS2 BEX4 SMOX SGTB SELENOI ZMYM5 CPAMD8 ZDBF2 SC5D RAB39B MAF PEA15 ETV3 HMBOX1 NFKBIE HSPE1-MOB4 TBCEL ABHD4 GK HDAC9 MIA2 SERPINB2 C9orf50 SDCBP ZNF805 ZSWIM6 SH3RF1 IRAK2 ZNF222 CPEB4 ZFAND6 PELI2 CNNM4 SYTL1 HOMER1 CLDN15 SPATA17 AFTPH CLDN14 NINJ1 UBE2Z SWI5 DDIT4 ZNF408 WIPI1 UBTD2 CLINT1 PTX3 BCL2L2 MRAS SH3BGR ASB7 DUSP10 SOD2 IL33R IL1A SGMS1 RAB38 ARL14EP PHF1 WASL RIPK2 HS3ST2 ATP6V1B2 TP53BP2 RNF185 TNFSF9 TSPAN13 HOXB9 JMJD1C DEDD2 ERC2 CSGALNACT2 EXOC6B UPP1 OSGIN1 RIOK3 DNAJB1 CPLX3 USP36 WASF1 ZCCHC7 USP6NL ATP6V1G1 GPR35 ITPRIP SLC3A2 MEF2C TMEM39A MACO1 KIZ DDIT3 ZNF550 ABCA13 MUC20 GPR84 NRIP3 GADD45A PLS1 TRAF1 CDKN2AIP PPP1R2 GPR68 RNF6 SOX4 RND3 TGIF1 CNST UBB UGCG CLIP4 DNAJC1 JARID2 LOX LRRC49 GALNTL6 EVC2 ING1 BEX5 NFKBIB ZNF460 PI4K2A GFPT1 SLCO5A1 FGF18 ZUP1 H2AC18 ZNF770 CLDN1 SRC CCPG1 CSNK2A1 PARM1 RGPD6 PABIR1 CIPC ANKRD1 SMCR8 PELI1 CATSPERE ZNF777 JMY PLA2G4C PRX HSPBAP1 ZXDB STX6 TMEM167B ANO3 PPP1R14C ZNF280B SGF29 CHORDC1 PNPLA8 FAM53C MAP1LC3B SLC9A1 PARD3B SLU7 KBTBD8 CACHD1 TET2 STX11 SH2D3C ATG101 RNF44 C8orf88 SPOPL TAX1BP1 TNFSF8 USP3 CXCL2 AMMECR1L PNLIPRP3 SELENOS DYRK3 PRRX1 TSPYL2 TESK2 LDAF1 ZRANB1 DNAJB6 UBE2B MFAP3L MED10 FYRD1 MTFR1 BAG1 CCDC174 ABLIM3 SNRK SERPINB8 HK2 IQCB1 SPRY2 VPS37A CLK1 TMEM132B KANSL3 SYTL3 GPR158 DENND5B BAMBI EPC1 PPP4R2 CCDC40 YPEL2 CSF3 GPR37L1 GARS1 CDK17 WDR45 OTUD1 GPR176 TRIB3 CXCL8 SYNGR2 DRAM1 RNF13 TMEM268 PRKAB1 ELF3 KCNT2 NFKB1 SLC22A15 SYF2 OSER1 PSMD8 NATD1 TAF4B IGFBP3 GPATCH2 PINX1 CBX4 TTC39B HSPH1 SMIM34 ZFAND2A PRPF3 PRDM1 ANK2 LBH MXD1 TSGA10 CCDC28A GSPT2 LURAP1L YIPF4 YRDC ARMCX1 ESM1 RUBCNL RND1 PPP3CC ZFY PHLDB3 IL36G ABCC9 JUND RB1CC1 MOB2 BRAF SEMA6D ATF3 AP1AR IL24 MEX3C STX3 ATF4 ZC3H12C EAF1 CORO2B RPAIN NECAB1 MTMR10 HIVEP2 TAF1D UST GRIK2 SLIT3 PMEPA1 TNFSF14 ACSL1 OSGIN2 TMCC3 NFKBIZ AFF4 SYNE1 PLK3 AK9 KLF9 IRS2 NIPA1 WTAP CD55 NGF XPOT KCNN3 IL6 EAF2 EID3 EXPH5 HEY1 ITPKC IL1B STK24 GORAB TOLLIP COBLL1 CPNE4 PALM2AKAP2 CCSER2 BET1 ALPK1 RYBP KLHL28 ALDH1L2 RWDD2A NFKBIA MYLIP ITPR1 ERN1 PDE4D STC1 ARL8A NGLY1 RORA ETS1 ANKRD22 HSPA1B BCL10 CD274 THAP5 BCL11B BMPR1B ZFAND3 NUTM2D RAB18 RNF103 KLHL24 FOXP1 PROX1 PRKAB2 ST3GAL1 C11orf96 MOAP1 BRSK1 ZHX2 GAN LTF EIF5 H2BC21 RFFL FEM1C KDM3A XBP1 GRB10 MAP7 N4BP2 SIK1 TVP23B MAP1LC3B2 SLC2A3 RMND5A GNA13 WAC CEP85L KCTD16 TMEM182 DIRAS1 TIMP1 TFPI2 DDX3Y GABARAPL1 TP53RK ADTRP ZNF317 ARFGEF3 RGS7 GOSR2 LRCH2 NRBF2 DUS4L BMAL1 POC1B TMEM41B RNF114 ALAS1 IL23A FNIP2 NUMB BACH1 CCDC171 NFIL3 CCL3 ADPRM RTN1 ARL15 SRD5A2 CCNO NKAP R3HCC1L VEPH1 ACTN2 CREBRF NDEL1 SRFBP1 NBEA ZBTB10 CEBPG LIMS4 YJU2B TUFT1 SDE2 RASGEF1B KDM6B FOXO3 CCNL1 LYSET ABL2 PACC1 INPP5A TERF2IP YPEL5 UFM1 AKR1C1 PDE1A CCNB1IP1 SNX11 KIAA1958 EIF1B DNAH17 SGCG NCOA7 FBXW10B C9orf72 EPB41 TULP4 ZBTB40 RPS6KA2 RAB3IP GCLC ZBTB21 KCP IRF1 HSPA13 BTBD9 TCEA1 CRY1 SLC38A1 MSANTD4 NUDT4 PARG KLHL21 MED26 DIPK2A ZNF674 SEMA3A EFL1 GOT1 GCC1 CXCL3 SEC11C GCH1 ATG4B YOD1 EFCAB13 BAG3 PAIP2 DPF2 ARG2 TRIM39 ETNK1 KRT33B SOX5 BMP2 ASNS NR4A3 ADNP2 CASP3 VTI1A IRF7 GTPBP2 AAK1 BLTP3A SLC44A5 FBXO42 LIN37 LZTFL1 TGDS TSLP MMP3 KIF27 MAFK ZNF133 RORB ADAM17 NDRG1 CEBPB NAA11 RFTN1 ADCY7 SPRED3 CSRNP2 SYT1 BEND7 SLFN5 RELB RAB43 RMC1 ZXDC NETO1 SLC25A38 CCNJ DNAH10 INHBA SKIL RPS10-NUDT3 ZNF841 ERO1B BRAP FAM110B HECA ELOVL4 SAMD8 ARK2N DUSP8 EDNRA MAFG ZNF267 LGALS8 RAPGEF6 PPP1R3C MYCL SPHK1 PCMTD1 H2AC6 PGM3 RBM39 IL11 FGF2 SRXN1 SYT7 AMPD3 HINFP PFDN2 NFE2L1 DACT1 RRP12 UNC5B DLGAP1 CCL20 OSBPL8 DRC9 PPP4R4 MAFF OGT LARP6 TOM1 FAM186B TMEM263 JUN FOXP2 ELL2 ACAP2 MEF2D H2BC5 BTG1 LPO PTPRH PRKG1 ZFYVE1 GPRC5A SH3BGRL2 CA13 PNRC1 PTGS2 ABAT RAB5A NBPF12 SLCO4A1 WARS1 HBP1 DUSP16 MSC PRKACB KDM7A SPIRE1 CRHBP HSPA6 ABI1 STX5
Column: SC-016-D5SC05222J-s001.xlsx-A8-DMSO_upregulated_genes-gene_symbol

Genes (1111): SUMO3 ZNF503 ECT2 VOPP1 NCAPD3 EPPIN-WFDC6 P2RX6 PRMT6 ACAT2 CCN5 GSN PTGFRN CYTH4 DZIP3 PADI3 PITPNM2 RPTN ENHO PPP2R2B TMPO FAM111B GAS2L1 ERFE ADCY3 TRIM59 OSBPL7 DAG1 IGFLR1 U2AF1 CKAP2 SP7 ORAI2 FAM78B IL22RA1 CTHRC1 CFAP45 PLXDC1 PRR7 DLX5 FSCN2 CORO6 HAUS8 PTPRU FEN1 PTPRS KCNA7 RAD51AP1 TMEM14A LSR RECQL4 TMEM177 EPHB2 B3GNT9 TENT5C SNTB2 KCND2 TMSB4X ABCC2 INCENP AURKB CALHM5 SCN2A TGFA PRSS23 FOSB TRAM2 CAMK2A CDK15 RASL10B PIF1 CAMK2N1 TICRR CDC25C LMNB2 TMEM255A ABI3 MXRA8 SMC4 CSF1 INSYN2B GATA3 STEAP3 RAB26 DENND1B KRTAP1-5 PLEKHG3 NCAPG2 HFE FAM50B RAB7B NAA38 MIS18BP1 CRISPLD2 CALML4 ADGRG1 AMOTL2 BLVRA KIF18B BUB1B SLC26A4 GPR85 RRM2 TNS2 PNPLA3 KRTAP2-3 XYLT2 TAMALIN ID1 MYL9 CHST1 IL1R2 MYORG TMEM100 PDGFRB SLC33A2 SCIN F2R KIF14 KLRC2 UQCC3 GALNT18 ZMYND10 BTN3A3 CUEDC1 PDE4B THRA BUB1 TRIP13 TRIM14 MAP10 TCHH CDK1 IFFO1 UACA LDHA CCN3 CEP152 DNAJC22 AGFG2 EMP2 CLIC3 PHF19 SDC1 JPH2 CNTRL ACACB TGFB3 FBXO43 CNN2 CD24 RNF43 LCTL NCAPH SH3RF2 CCDC34 DZIP1L PSRC1 PTK7 MCAM PRR11 NCAPD2 TBX2 RCCD1 TGFB2 PCDH18 DHRS9 SLC25A18 C1RL SLC9A7 KCTD3 TBC1D21 NRM SPEG COL5A2 UBE2T RTL8B ANKRD44 PEG10 CEP55 RPS6KA4 LOC112268076 WDR54 ACTB CDC7 PODNL1 ANKRD52 RAB3D NEXN CCNB1 NUSAP1 ELAC2 PPIC PAQR4 ACTL8 SEC16B PDLIM7 CCDC15 MYO3B KATNAL1 QTGAL CLCF1 ZKSCAN3 MYOZ2 HMGB3 DLGAP5 NREP SFXN5 MKI67 NEK2 CLEC11A MATCAP1 ST8SIA1 DUSP4 CCDC74A FAM13C DARS2 NHERF2 SUOX SP140 ILDR2 DTYMK DISP2 TES RHBDL3 ZIC4 YWHAH C9orf40 FOXG1 ARMCX4 ANKRD35 CCNF CD276 MVP TMEM106C KNSTRN SSPN CDC25B PITX1 FAABTP NPAS4 SVEP1 LRFN4 EHD2 NDC1 IGDCC4 RBM43 G0S2 CDCA4 RAPGEFL1 CENPB TJP2 TCF4 OLFML2A ZWINT TIPE1 PLEC STAB1 SLITRK5 FBXO5 RNASE1 LHX6 CLCN4 ATAD5 MATN3 BCL3 LRRN3 SOST B4GAT1 ARHGAP11B PASK ACTN4 UCP2 SPTLC3 TMEM171 SPC24 PALLD KIF24 GOLIM4 EXOC3L1 AURKA GPR17 TUBB2A KIF18A COL1A2 BOC TCIRG1 DBH RASD2 HAS3 CAMK2N2 GALT ADGRB2 ESPNL TENT5B CDC25A ADORA1 MYPN TOP2A SLC9A5 CCNA2 KIF20B CCDC198 TMT1B ITPRIPL1 NPY4R FAM180A DCPS ALDH3B1 LAYN ANXA6 APOL3 HSPB3 RAB11FIP1 EPB41L4B ADAM8 SLC2A4RG HOPX MAP3K6 ARHGAP11A JADE1 CDS1 NMT2 SHROOM1 GLI2 SLC29A1 KIF20A FAT2 MUC1 HDGF COL7A1 UBTF C10orf90 NUF2 NAPEPLD BMPER PCDHB7 FAM20C MAB21L1 IKBKE FSCN1 FBXL2 NHSL3 SKP2 CCNE2 NDC80 MATN2 TRIM55 SIM1 CKLF-CMTM1 NFE2 CSDC2 CDCA8 CREB3L1 NDE1 FMNL1 SNX7 ASIC1 ID3 HMMR DAW1 ANKRD36B KCNE4 SSC4D ZNF684 CENPF CCDC80 CCDC28B LRRC45 B3GLCT UBA7 FANCD2 MAMLD1 OSGEPL1 NUAK2 VANGL1 TLR3 ADD3 HMGB1 LRR1 SEPHS1 IGSF10 MCM3 DCLRE1B LOXL4 TCTN2 IMPA2 SGO1 ANP32E NCAPG FGF1 CFAP73 CGB3 AIM2 TMT1A TAPBP SH3BP2 CHAF1A ACP3 FIBCD1 ASAP3 CENPA MAZ GABRA3 GPRIN3 TSPOAP1 ORC6 APOBEC3B HS3ST3A1 CLEC20A TENM2 TMEM74 AHNAK2 ZDHHC12 ANLN SYNPO NFIX ARHGAP29 LIN9 TCEA3 PYCR3 SSBP4 KPNA2 DYNC2I2 HJURP PDS5B ZNF530 ADCY9 SMIM10 RACGAP1 IFIT1 RNASEH2A HOXB4 APOLD1 PIANP C4orf33 TGFBR2 DIXDC1 SSH3 SUPT20HL1 TFDP1 TRAIP CENPO CCN4 SLAMF8 PAGR1 RARG C11orf87 CRELD2 CDKN3 SKA3 TMTC4 TMEM107 SLC8A1 GALNT5 BDKRB1 WNT7B EVI2A CCR7 ITGB8 SNX18 MRGPRF SLC16A5 RDM1 NDST1 GDF5 POLQ XRCC2 STIL S100A2 RDH5 LRRC25 JPT1 FAM171A1 C4orf46 CENPI GJA1 RAB9B SEMA3C VGF ALDH7A1 NSD2 TRIP6 PRAG1 LMNA CENPW HROB HNMT SLC39A10 DSN1 OASL RPS6KA1 DLG1 NID2 SLC22A23 SLC38A4 SYNC ZMYM3 SLC25A1 ARSI CMKLR1 PARPBP RAMP1 NOD1 MYBL1 NTNG1 VGLL3 BCL9L H6PD SGO2 KIF4A LXN C1GALT1C1 RIPK4 DENND2B AMD1 SGCD MICAL3 CAV2 COL4A2 IER5L POLR2L SLC25A43 PYROXD2 COL9A2 NIPSNAP3A PAQR8 PGAM4 PLEKHG4 RIN1 CDC20 PRDM8 PSG5 TTF2 SEMA7A HIRIP3 SCN1B SSH2 FAIM2 SH3D19 EPHA4 PLB1 TROAP NEIL3 ARTN CENPC CCDC9B WNT5A ERMP1 FAM111A SELL PTPRJ CD248 CADPS NFIC EEF2K ELFN2 DDIT4L RHOBTB1 TMEM200B SIGLEC15 PDLIM4 PCNA CCN1 SLX4 MAD2L1 TRAM1L1 ZNF608 AOX1 TNFRSF1A RUMY3 PKP3 PKDCC PLSCR4 PLCXD1 NTHL1 TGM2 CALM3 ARHGEF17 MXD3 ARHGAP42 SPARC IL11RA SLC7A8 GEN1 GBP2 ARHGAP22 NME4 CBX2 TTC7A CDKN2D COMMD4 HMGB2 TIPE3 SAMD9L ARHGAP44 C1orf94 TET1 CNPY4 KCTD4 SLC16A14 IL16 POP1 HEG1 PAFAH1B3 LAMA5 LGR4 RIPOR3 RUMY2 RTL3 NEURL1B TFAP4 SPC25 BTN3A2 MEST C6orf141 DNAAF19 FLOT2 KDELR3 MTBP TBC1D4 IMPDH1 DOP1B ERLIN2 ZNF827 NR2F2 PLPP4 ERLIN1 FZD2 KIF2C SEMA6B TONSL PCDHGC3 WFDC3 RNF26 STX1B DKK1 FOXM1 TUBB3 RCAN2 CNN1 LOXL1 CCND3 CARD10 SHTN1 MECOM COL8A2 MGST3 PRC1 SSC5D GOLGA8G FPR1 MOK CCNB2 ADAMTS12 NES ACTA2 ORC1 TM4SF18 SAPCD1 KIFC1 BRAT1 TUBA1C MIS18A ATOH8 PFAS ARHGAP33 ABCB6 DPF3 STARD5 PRR5L SPACA6 GALNT15 NECTIN1 LRRC34 MTFR2 KY MARCHF4 SMIM21 CRACR2B ASB2 PDE5A WNT3 PCSK1 ANXA8L1 ZIC1 KLF6 PCDHB5 B3GALT4 CAMKK1 ABCB10 UBE2C FAM110A RAD51 CDH7 RUNX2 SMAD6 LMO7 NUDT15 CCDC121 HSD3B7 RARA E2F8 GINS1 AXL PRADC1 DEPDC1 TRIM6 PRUNE2 CASP6 NPTXR SLF1 TUBA4A LAPTM4B TBX18 DBNDD1 ARHGAP31 KIAA1549L RGCC DTX3L HPS3 TUBB CSTF2T ZNF367 IFT122 UHRF1 TWIST1 JAG1 CA9 LYPD6 EBF2 RARB GALNT2 TAGLN2 MDFIC TMEM119 TNFRSF11B F2RL1 SLC19A3 DEPDC1B SNAP25 CDCP1 TYMS MGAT5B ARID5B FRMD4A ASB9 GNG2 UTRN POC1A USP18 GCSH KIF22 KANK2 ARPIN SP6 PIMREG MARVELD1 IRX3 KIF11 PLK1 PCDHGC5 DCBLD2 SALL1 PER3 NLRC5 PRR16 HOXD4 POLE PRRT2 SKA2 ERAP2 OIP5 PGAP3 FAT4 ANP32A PLXND1 CACNA2D3 WNT10B C1QL1 OAS3 GPR19 WEE1 BNC2 PTGER2 CIITA TGFBR3 CNIH2 PARP1 TNFSF10 ZNF341 OLFML2B PLCL2 ATP8B3 MIDN PRSS12 RMI2 CENPE CBR3 MMP16 TRAPPC1 TUBB4B TANC1 CHST14 SLFN12 CSRNP3 HASPIN REXO5 BUB1B-PAK6 PARP9 ITGA5 AJM1 RIN2 CSF1R HYLS1 GTSE1 TUBA1A DEPTOR EBP MYH15 RTKN2 SAMD1 LMNB1 RUMY1 BLOC1S1 CMBL ADAMTSL4 NGEF NUDT6 SPAG5 P3H4 ARHGEF39 OXTR STMN1 SLC20A2 WDR90 PLCE1 SLC16A2 FERMT1 TCOF1 ACSF2 ARHGEF40 GAS1 C5orf34 PLEKHO1 GEMIN4 C18orf54 CLSPN TLR1 ITGA4 WNT5B GEMIN6 COL5A1 HSPA2 PRKAR2B CDH24 PRRT3 APOBEC3C TACC3 STING1 LRRC17 RBL1 AHDC1 CSPG4 FANCL GPSM2 AS3MT SPDL1 DAAM2 SETMAR GAS6 HIVEP3 S100A3 TREX1 EYA1 EEPD1 PWP2 DPYSL3 NPR3 CAV1 KIF15 TSPAN15 XCR1 GPR183 CCN2 FGFBP1 RPA1 MYLK SLF2 PML C1QTNF2 PKN3 JRK GALK1 LTBP2 COL17A1 PMVK FANCB SAPCD2 BIRC5 SHMT1 NDP HTR2A NUP85 IDH2 EGR1 MEFV BDKRB2 PDLIM2 ST18 DBP RMI1 TMEM109 SCARA3 DAPK1 LIMA1 IFI30 PCDHB8 TCF19 KCNJ15 E2F2 EHBP1L1 RCC2 IFITM10 TIMP3 CGNL1 ENPP1 TPX2 ZNF512B TENT5A RECK TMEM164 HACD1 GBP1 TUBA1B CBX5 AKAP5 SLC19A1 IL7R TMEM158 FIGN EPHA2 UBASH3B TTK LFNG BEAN1 RNF112 EHMT2 MAPK10 ZBTB12 FKBP7 CDCA5 PCDH7 CRYBG1 ATP2B4 KLF2 SUN2 SAC3D1 DNPH1 SLC25A13 PCDHGC4 UCN2 KRT80 GCNT1 ASPM PCDHB14 ZNF618 CEP85 PCYOX1L TRERF1 CIT SLC29A2 NR0B1 MYL6 TSPAN10 POLA2 PALMD LBR STOML1 ATP23 DBF4 BORA FAAP100 TP53I3 PHLDB2 OBSL1 RHOBTB2 GGH PADI1 ERCC6L EHD3 TRABD2A SPIN4 OLFML3 FAAP24 USP6 NAAA LAMB3 CAD CKAP2L P2RY6 CYP26B1 ERMN ZBTB42 IRS1 MYO7B GLB1L PODXL CALHM2 TUBB6 GAP43 PACSIN3 CCR1 HYAL2 SNRPE ESPL1 SP5 ANGPTL2 PHLDB1 MID1 SHCBP1 PCDHGA10 SARDH PANK1 ADAM19 TTC31 FLNC CGB8 FOXD1 ARL6IP1 P3H3 H2AX ASF1B PLK4 S100A4 KNL1 STEAP1B MTCL1 SHROOM2 TSPAN4 ANK1 HOXB3 AHNAK C14orf132 CAVIN1 RNF182 FSTL1 IL17RC LPCAT4 STXBP6 LRIG3 APCDD1L TNXB LOC112694756 FANCM DBF4B FANCG HMGN2 KIF21B MDGA1 SASS6 PBK MSH2 NEFM GM2A PCDHGA9 FHOD1 ZFP36L2 CDCA3 C21orf58 CXXC5 IRAG1 TRPC4 BARD1 TEDC1 CRISPLD1 FUT8 DNAJC9 SUV39H1 TNFRSF19 FOSL2 CHN1 AQP9 H2AZ1 FANCC HAPLN3 HAS1 ACAP3 CPAP ANO8 ALDH1B1 BTBD6 EME1 IGFN1 FAXDC2 MYRF VCL TRIOBP PCNT LRRC32 LIN28B CKLF POLE2 GASK1B PTTG1 SACK1D KIF23 ENDOD1 LPAR5 PCDHB16 KCNJ8 TLR6
Column: SC-016-D5SC05222J-s001.xlsx-A8-DMSO_downregulated_genes-gene_symbol

Paper: PMC12536447
